Gene lists read by software from the paper's tables and supplementary files (Rummagene). Names were converted to human gene symbols, whatever the organism studied; row order is not kept.

Genes (228): FAM167B AIFM2 ROS1 TRPC5 RIMBP2 HRH2 COL6A1 IKBKE ZNF3 GBA1 ACKR3 DPF1 SST GPR75-ASB3 RTKN2 PKD1 ZFHX3 SKOR1 CETN1 SHISA7 PPP2R2B RLN2 LUZP2 SLC6A6 PRX ARPC3 KMO GRP OARD1 SHCBP1 MED12L HTR3D FOXS1 ATXN1 KCNIP3 SENP1 GARRE1 OR7A10 DOCK2 OR1M1 NCOA6 GOLM2 VGLL2 DPM3 LHFPL6 ABCB1 FBLL1 NCAPG2 NR5A2 RGS13 GPR173 CCK TNFSF9 DNM3 RBM22 FOXI1 NARS2 PDE10A LMF1 PNPLA1 PAPPA KCNJ4 SIGLECL1 GRIA3 ARHGEF11 CTSC ZNF827 DISP2 STX6 CRKL RFX2 IGSF5 SPRED1 FAM110C OSBPL3 SLC29A4 RBM39 RBFOX2 NKX2-2 AR IGF2BP2 SHANK1 ANKS6 MUC16 KLHDC9 RNF128 IL2RG CPVL SPRN RFX3 ZNF462 CXXC4 MAP3K19 TMEM201 NDST4 NR1I3 GLMP EIF4E KCNK3 ZBTB20 BCL9 MRM1 ZMYM3 SNU13 TMEM132D RLN1 LY9 TNRC6A SND1 PPP4R4 POU3F2 EBI3 SSX1 BTN2A2 ADORA3 EVX2 MC3R ROBO2 FAM168A PRDM12 SETD2 LDB2 CTNNA1 CRYBB2 CACNA1I LCN15 KRCC1 SMIM9 NALF1 PDIA4 ATAD2B TIPIN RFTN2 SERPINC1 ERCC3 LCTL ZSWIM2 CACNG7 C1QL4 ANKRD66 FAM227B FBXO11 ZNF493 GSK3B STAU2 CFAP206 HPS6 TRAF5 SUSD3 TSPAN7 SLC25A14 PDCD1 SYN3 MAP3K8 DOK2 NXPH1 MEIS3 IFITM5 R3HDM2 UQCC2 FGF3 SHISA6 CYP2F1 NRXN1 FARP1 IGFBP3 CDC42EP5 BRWD3 REPS1 ACTRT2 GBP6 FAM241A ZMAT4 IZUMO2 PLAC8 OSBPL7 LEMD1 FNDC3B OSTN ATAD3C HPSE2 SBK3 PTPN9 VAX1 IFT74 CLCN5 CCDC28B ANKRD17 OR7A17 ATP6V0A2 TCEAL9 ZNF705B LCE1C CT45A1 BTN2A1 CCDC3 GJB7 BCL9L SERPINA6 ABCG2 TARS2 GRM4 ZFP64 METTL21C FAH CCDC149 TYR MASP1 FGFBP3 FCER2 GLIPR1 PDE4DIP SLC35F3 LRRC30 RIT2 CEP85L MMD RMI2 MESP2 LMOD1 KCNB2 MEX3A LIMS2 GDF11 FAM178B GUCY1A1 SCCPDH KRTAP23-1
Column: 41467_2025_64717_MOESM3_ESM.xlsx-SData_3-Unnamed_4

Paper: PMC12586535
